Paper: PMC10968709 (part 1 of 2)
Source: Rummagene, which extracts columns of genes from supplementary tables. Genes are given as human symbols even where the study used another organism, and not in the table's order.

Column: aging-16-205591-s001.xls-ACC-Supplementary_Table_1_Differentially_expressed_genes_DEGs_between_the_low-HPDL_subgroup_and_the_high-HPDL_subgroup_in_Pancancer
Genes (2402): AADAC, ABCD1, ABCE1, ABHD17A, ABI1, ABL1, ABRAXAS1, ABRAXAS2, ABTB3, ACBD7, ACE, ACER3, ACHE, ACKR5, ACOX2, ACR, ACSS2, ACTMAP, ACTN1, ACVR1C, ACVR2B, ACYP1, ADAM12, ADAM20, ADAM32, ADAM8, ADAMTS13, ADAMTS9, ADAT3, ADCY3, ADCYAP1R1, ADGB, ADGRA1, ADGRV1, ADIPOR2, ADORA1, ADORA2A, ADRB2, AEN, AFAP1L2, AFMID, AFTPH, AGA, AGAP3, AGAP4, AGAP6, AGMAT, AGO1, AGO2, AGO3, AGR3, AGRN, AHCY, AIRE, AIRIM, AJAP1, AK2, AK5, AKR1B10, AKT1S1, AKT2, ALDH18A1, ALDH1B1, ALDH2, ALDH3B2, ALDH4A1, ALDH9A1, ALKBH6, ALOX12, AMACR, AMHR2, AMPD3, ANGPT1, ANGPT2, ANGPT4, ANGPTL4, ANKIB1, ANKRD13C, ANKRD17, ANKRD18A, ANKRD26, ANKRD27, ANKRD33B, ANO1, ANO10, ANP32B, ANXA2R, ANXA4, ANXA9, AOC1, AOX1, AP4S1, AP5Z1, APBA3, APCDD1L, APEX1, APOBEC3C, APOBEC3D, APOL2, AQP10, AQP5, AQP7, ARAP1, AREL1, ARFIP2, ARHGAP12, ARHGAP33, ARHGAP35, ARHGEF1, ARHGEF39, ARID3C, ARID4A, ARL10, ARL17A, ARL5B, ARL6IP5, ARL6IP6, ARMC6, ASB6, ASIC1, ASPHD1, ASPHD2, ASPM, ASPNAT, ATAD3A, ATAD3B, ATG14, ATOH7, ATP10B, ATP5MC1, ATP6V0A1, ATP6V0E1, ATP6V1E2, ATP8A1, ATP8B4, ATXN3, AURKB, AXDND1, AXIN1, B2M, B3GAT1, B3GNT9, B4GALT2, B4GALT6, BABAM2, BACE1, BANP, BATF2, BCAP31, BCCIP, BCL11A, BCL2L12, BCLAF3, BCO2, BCORL1, BDNF, BEND3, BEND6, BEST3, BFAR, BFSP2, BHLHA15, BICD2, BICRA, BIRC5, BMP8A, BMS1, BOK, BRD1, BRD3, BRF1, BRSK1, BST2, BTBD2, BTBD6, BTBD7, BTF3L4, BTG2, BTN2A2, BTN3A1, BTN3A3, BUB1, BUB1B, BUB3, C10orf88, C10orf95, C14orf132, C14orf93, C17orf107, C18orf54, C19orf47, C19orf67, C1QL4, C1QTNF12, C1QTNF2, C1RL, C1S, C1orf116, C1orf159, C1orf167, C1orf174, C1orf94, C2CD4C, C2orf76, C3, C3AR1, C3orf80, C4B, C5orf34, C7, C8G, C8orf74, C9orf40, C9orf50, CA2, CAB39L, CACNA1B, CACNA1G, CACNA2D2, CACNB3, CAD, CALB2, CALCOCO2, CALHM4, CALML6, CALN1, CALU, CAMK1D, CAMK2A, CAMP, CAMSAP1, CAMTA1, CAPN15, CAPRIN1, CARD10, CARD8, CARM1, CARS2, CASP10, CASP2, CASQ1, CATSPER1, CATSPERD, CBARP, CBL, CBS, CCAR1, CCDC102A, CCDC102B, CCDC121, CCDC15, CCDC163, CCDC17, CCDC18, CCDC185, CCDC3, CCDC47, CCDC6, CCDC77, CCDC78, CCDC88A, CCDC97, CCHCR1, CCNA2, CCNB1, CCNB1IP1, CCNB2, CCND2, CCNE1, CCNE2, CCPG1, CCR10, CD14, CD36, CD72, CD74, CDC123, CDC20, CDC25C, CDC37, CDC42BPG, CDC45, CDC50B, CDC7, CDCA2, CDCA3, CDCA5, CDCA7, CDCA8, CDH11, CDHR2, CDHR3, CDK1, CDK11B, CDK2, CDK7, CDKN1A, CDKN2A, CDKN3, CDT1, CEACAM1, CELSR3, CENPA, CENPE, CENPF, CENPI, CENPK, CENPL, CENPM, CENPN, CENPP, CENPT, CENPV, CENPW, CEP128, CEP164, CEP170, CEP41, CEP55, CEP72, CEP83, CEP85, CEP89, CERCAM, CERS1, CES1, CES5A, CETN2, CFAP276, CFAP45, CFAP46, CFI, CGAS, CGREF1, CHAF1A, CHAF1B, CHCHD5, CHCHD7, CHD5, CHEK1, CHERP, CHI3L2, CHPT1, CHRAC1, CHRNA6, CHRNB1, CHST2, CHST7, CHSY1, CHTF18, CIC, CILP2, CIMAP3, CIP2A, CISD3, CISH, CIZ1, CKAP2L, CKS2, CLASRP, CLCN6, CLCNKA, CLDN15, CLEC18A, CLEC18B, CLEC2L, CLEC3B, CLIC5, CLIP2, CLIP3, CLMB, CLN5, CLNS1A, CLPS, CLSPN, CLTA, CLTRN, CLU, CLVS1, CLYBL, CMAS, CMTM1, CMTM3, CNBP, CNGA1, CNGB1, CNIH4, CNKSR1, CNOT3, CNTFR, CNTLN, CNTN5, CNTROB, COA7, COBLL1, COL11A2, COL13A1, COL15A1, COL18A1, COL23A1, COL5A1, COLEC10, COLGALT1, COPS7B, COX14, COX8C, CPAP, CPB2, CPNE2, CPNE5, CPNE7, CPQ, CPSF1, CRAMP1, CREB3, CREB3L1, CREG1, CREM, CRHR1, CRISPLD1, CRK, CRTAC1, CRYBB3, CRYL1, CSDC2, CSKMT, CSNK1E, CSNK2A2, CSRP2, CST3, CSTF3, CTBP2, CTCF, CTHRC1, CTNND2, CTSD, CTSH, CTSS, CTU2, CUL2, CWF19L1, CXADR, CYB561A3, CYB5R1, CYP11B1, CYP2B6, CYP2D6, CYP2D7, CYP39A1, CYP3A5, CYP4B1, CYP4F11, CYP4F12, CYRIA, CZIB, DACT1, DACT3, DAZAP1, DBF4, DBN1, DBNDD2, DCAF10, DCAF15, DCAF5, DCBLD1, DCHS1, DCLRE1B, DCTN5, DDB2, DDO, DDTL, DDX20, DDX21, DDX39A, DDX4, DDX49, DDX50, DDX60, DEF8, DEGS1, DENND1A, DENND2A, DENND5A, DEPDC1, DESI2, DFFA, DGKB, DGKD, DGKI, DHDDS, DHDH, DHFR, DHX15, DHX34, DHX36, DHX38, DHX58, DIP2A, DIPK1B, DISP3, DLEU7, DLG2, DLGAP1, DLGAP3, DLGAP5, DLK2, DLL1, DLL3, DMAC2, DMBX1, DMC1, DMTF1, DMWD, DNA2, DNAH17, DNAH6, DNAJB5, DNAJB6, DNAJC15, DNAJC16, DNAJC2, DNAJC8, DNAJC9, DNASE1L3, DNMT1, DNTTIP2, DOCK1, DOCK6, DOK7, DPCD, DPF1, DPH2, DPT, DPYS, DR1, DRC11, DRC7, DRD3, DRD4, DSN1, DTL, DUOXA2, DUSP14, DUSP2, DUSP26, DUSP5, DVL1, DVL3, DZANK1, DZIP1, EBF4, EBI3, EBPL, ECT2, EDA2R, EDRF1, EEF1AKMT2, EEF1D, EEF2, EEIG1, EFHD1, EFNA2, EFNA5, EFNB2, EFNB3, EFS, EGF, EHBP1, EHD2, EHMT1, EID2, EID2B, EIF1AX, EIF2A, EIF3A, EIF3E, EIF3F, EIF3G, EIF3K, EIF4A2, EIF4E1B, EIF4EBP2, EIF4G3, EIF4H, ELAVL1, ELF5, ELL, ELOF1, ELOVL1, EMC1, EMC3, EMC8, EMILIN3, EMSY, ENAH, EPC1, EPC2, EPHA5, EPHX1, EPHX2, EPPK1, EPSTI1, EQTN, ERCC1, ERCC2, ERCC6L, ERCC6L2, ERF, ERFE, ERH, ERI1, ERICH2, ERP29, ESM1, ESPL1, ESS2, ETNPPL, ETV3, EVC2, EVX2, EXD2, EXO5, EXOC6B, EXOSC1, EXOSC10, EXOSC2, EXOSC3, EXOSC5, EYA3, EZH1, EZH2, EZR, F11R, F13B, F7, FAAH2, FAAP20, FABP4, FABP6, FAF1, FAH, FAIM2, FAM110C, FAM120A, FAM135B, FAM13C, FAM149B1, FAM167A, FAM171A2, FAM171B, FAM177B, FAM193A, FAM204A, FAM20C, FAM216A, FAM227B, FAM229A, FAM229B, FANCC, FANCG, FANCM, FAP, FARSA, FAS, FASTK, FASTKD4, FAT1, FBH1, FBL, FBN2, FBXL12, FBXO16, FBXO17, FBXO2, FBXO22, FBXO34, FBXO42, FBXO43, FBXO46, FBXW5, FCGBP, FCRLA, FDXR, FEM1A, FERRY3, FEZ2, FGF22, FGF3, FGF8, FHDC1, FICD, FIGNL2, FIMP1, FJX1, FKBP15, FKBP4, FLCN, FLNB, FLT1, FMO2, FMO3, FMO4, FMO5, FN1, FNDC1, FNDC10, FOLH1, FOXD4L3, FOXE1, FOXE3, FOXF1, FOXH1, FOXJ3, FOXK1, FOXL1, FOXL2, FOXM1, FOXS1, FPGS, FSCB, FSCN1, FSCN2, FUBP3, FUNDC2, FUOM, FUS, FUT8, FXN, FZD9, G2E3, G6PC3, GABARAPL1, GABRD, GADD45G, GAGE10, GAL, GAPVD1, GAREM2, GARRE1, GAS2L3, GATA6, GBA2, GBF1, GBP7, GC, GCNT3, GCSAM, GDI2, GDPD1, GDPGP1, GEM, GEMIN2, GEMIN4, GFRA3, GGN, GHDC, GID8, GIMAP2, GINS2, GJC1, GK3, GKN1, GKN2, GLI1, GLI3, GLI4, GLIPR1, GLIPR1L1, GLMN, GLS, GLT1D1, GLTPD2, GMEB1, GMEB2, GMFB, GMPS, GNAI3, GNG8, GNL2, GNL3, GOLGA2, GOLM2, GPAT3, GPATCH1, GPATCH2L, GPBP1L1, GPC2, GPD1, GPR137C, GPR153, GPR155, GPR3, GPR34, GPR37L1, GPX7, GRAMD2B, GRAPL, GRHPR, GRIN2D, GRIN3B, GRM2, GRWD1, GSG1L, GSK3A, GSTA1, GSTA4, GSTM3, GTF2A1, GTF2H4, GTF2H5, GTF3A, GTF3C4, GTF3C5, GTPBP4, GTPBP6, GTSE1, GUCD1, GUCY2C, H1-0, H1-10, H1-4, H1-7, H2AC14, H2AC16, H2AC17, H2AC21, H2AC25, H2AX, H2AZ1, H2BC14, H2BC17, H3C2, H3C3, H3C4, H3C8, HAGH, HAGHL, HAPLN1, HASPIN, HAUS5, HAUS8, HDAC4, HDC, HEATR3, HECTD3, HELB, HELLS, HENMT1, HERC4, HES4, HES7, HFE, HHIPL1, HHLA2, HINFP, HIVEP1, HJURP, HLTF, HMCN1, HMG20B, HMGB2, HMGB3, HMGN1, HMGN2, HMGXB4, HMHB1, HMX2, HMX3, HNF4G, HNRNPA1, HNRNPA1L3, HNRNPA3, HNRNPC, HNRNPD, HNRNPDL, HNRNPF, HNRNPH3, HNRNPK, HNRNPL, HNRNPU, HNRNPUL1, HOATZ, HOGA1, HOMER3, HOXA5, HPCA, HPDL, HPGDS, HS2ST1, HSD17B8, HSD3B1, HSD3B2, HSF1, HSH2D, HSPA14, HSPB7, HSPB8, HSPBP1, HTD2, HTRA2, HYI, HYKK, ICAM5, IDUA, IER5L, IFI27, IFI35, IFI6, IFIT1, IFT43, IGFBPL1, IGSF9, IKBIP, IKBKE, IKZF5, IL11, IL17RE, IL17REL, IL18, IL22RA1, IL34, IL36R, ILF3, IMMP1L, IMPDH2, ING5, INPP5E, INSYN2A, INTS11, IPO13, IPO7, IQCC, IQGAP3, IRAK4, IRGQ, IRS2, IRX1, IRX2, ISCU, ISG20L2, ITGA3, ITGAM, ITGB1, ITGB3, ITLN1, ITLN2, ITM2B, ITPKA, ITPKC, ITPR2, IVNS1ABP, JAG2, JAGN1, JAKMIP1, JMJD1C, JOSD1, JPT2, JRK, KAZALD1, KCNF1, KCNG2, KCNJ14, KCNK9, KCNMB4, KCNQ1, KCNQ4, KCTD15, KCTD19, KDELR1, KDELR3, KDF1, KDM4A, KDM5B, KDM5C, KDSR, KHDC1, KHDC1L, KHDRBS1, KHDRBS2, KHK, KHSRP, KIAA0586, KIAA2012, KIF11, KIF12, KIF14, KIF15, KIF18A, KIF1C, KIF20A, KIF20B, KIF22, KIF23, KIF24, KIF26A, KIF26B, KIF2C, KIF4A, KIF6, KIFC1, KIRREL1, KLC1, KLHL17, KLHL23, KLHL31, KMT2B, KMT2E, KMT5C, KNL1, KNSTRN, KNTC1, KPNA6, KPTN, KREMEN2, KRI1, KRT12, KRT15, KRT24, KRT80, KRTAP10-1, KRTAP5-6, KXD1, LAMA4, LAMP5, LARP4B, LASP1NB, LATS2, LBP, LCE1E, LCN2, LDHC, LDLRAD1, LECT2, LEPROTL1, LGALS3, LGALS3BP, LHX2, LHX3, LIG1, LIN37, LIN52, LINGO3, LMNB1, LMNB2, LOXL2, LPAR4, LPAR5, LPIN3, LRATD1, LRFN2, LRFN4, LRG1, LRIG2, LRP2BP, LRR1, LRRC1, LRRC14, LRRC14B, LRRC23, LRRC3, LRRC36, LRRC40, LRRC41, LRRC42, LRRC4B, LRRC56, LRRC8A, LSM14A, LSM7, LSM8, LTBP1, LTBR, LUC7L2, LYAR, LYN, LYSMD2, LZIC, MACROD1, MAFB, MAGEB2, MAGED4B, MAGOH, MANSC1, MAP2K7, MAP4K5, MAP6D1, MAPK12, MAPK15, MAPK1IP1L, MAPK8, MAPKAPK3, MAPRE3, MARCHF5, MARCKSL1, MARK4, MARVELD1, MASP1, MAST2, MASTL, MAZ, MBNL3, MBOAT2, MBOAT4, MBTPS1, MC5R, MCC, MCM10, MCM4, MCM5, MCM7, MCMBP, MCOLN2, MCTP2, MCU, MDM2, ME1, MEAK7, MED12L, MED22, MED26, MED27, MED6, MED8, MEF2C, MEGF8, MEI1, MEIOB, MELK, MELTF, MEN1, MESP2, METRNL, METTL4, MEX3A, MEX3B, MEX3C, MEX3D, MFAP2, MFGE8, MFSD6L, MGAT3, MGP, MGST2, MGST3, MIB2, MICU1, MIEN1, MIER2, MIGA2, MINDY3, MIS18BP1, MISO1, MKI67, MLEC, MLF1, MLIP, MLLT10, MLLT3, MMACHC, MMD2, MMP14, MMP17, MMP23B, MNMIP1, MNT, MOCS2, MOGAT2, MOGS, MOK, MORC2, MORN1, MOV10L1, MPHOSPH9, MPLKIP, MPP1, MPST, MPZ, MRGBP, MROH2B, MRPL11, MRPL21, MRPL33, MRPL43, MRPS12, MRPS2, MRRF, MRTFB, MRTO4, MS4A2, MSH4, MT1E, MT1H, MT2A, MTA1, MTAP, MTBP, MTF1, MTF2, MTG1, MTHFD1, MTMR7, MTNR1A, MTOR, MTPAP, MTSS2, MUC5B, MUS81, MUTYH, MVB12A, MVP, MXD3, MXRA8, MYBBP1A, MYBL2, MYC, MYH2, MYH4, MYL5, MYL6B, MYLK2, MYNN, MYO1D, MYO7A, MYOM3, MYOZ2, MYRF, MYRFL, MYSM1, N4BP2, NAA35, NAA50, NAB2, NACAD, NACC1, NACC2, NANOS3, NASP, NAT14, NAV2, NBL1, NCAPD2, NCAPD3, NCAPG, NCAPG2, NCBP1, NCDN, NCR3, NCS1, NDC1, NDC80, NDOR1, NDST1, NDUFAF1, NDUFB6, NECAB2, NEDD4L, NEIL3, NEK2, NEK5, NEK6, NELFB, NET1, NETO2, NEURL1B, NF2, NFATC1, NFATC2IP, NFE2L1, NFIX, NFX1, NFXL1, NID2, NIP7, NIPAL2, NKAIN2, NMD3, NME9, NMNAT3, NMRK2, NOB1, NOC2L, NOC3L, NODAL, NOL6, NOL8, NOLC1, NOP16, NOP53, NOP56, NOTCH1, NOTCH3, NOVA2, NOX4, NPAT, NPEPL1, NPM1, NPM3, NPNT, NPTX1, NPW, NR0B1, NR0B2, NR2C2AP, NR2E3, NR4A2, NRARP, NRAS, NRBP2, NRDC, NRF1, NRG4, NSD2, NSD3, NSMCE4A, NSUN4, NSUN5, NSUN6, NSUN7, NT5DC2, NTMT2, NTN3, NTN5, NUDT19, NUDT21, NUDT5, NUF2, NUMB, NUP188, NUP205, NUP214, NUP54, NUP62, NUP93, NUP98, NUTM2B, NVL, NXNL1, NXNL2, NXPH4, OAF, OAS1, ODF2, ODF2L, OLFML2A, OR2AT4, OR2B6, OR51E1, OR51E2, OR52N4, OR7C1, ORC1, OSGEP, OSTM1, OTOG, OVOL1, P2RX6, P2RX7, P2RY12, P3H1, PABPC1, PABPC3, PABPC4, PABPC4L, PABPN1, PAF1, PAFAH1B3, PAK4, PALB2, PANK4, PAPOLB, PAQR4, PAQR5, PARD3, PARD3B, PARD6B, PARD6G, PARL, PARP10, PARP2, PARP4, PATL1, PATL2, PAXIP1, PBK, PBX4, PCDH11X, PCDHGB6, PCGF6, PCK1, PCLAF, PCNT, PCNX4, PCTP, PDCD11, PDE10A, PDE11A, PDE3A, PDE6A, PDGFA, PDIA2, PDIA4, PDK2, PDPR, PDS5A, PDSS1, PDZD4, PEBP4, PELO, PEX14, PFAS, PFKFB3, PFKP, PFN1, PGAP3, PGGHG, PHETA1, PHETA2, PHF11, PHF13, PHF19, PHF2, PHF21A, PHF24, PHF5A, PHIP, PHLDA3, PHOSPHO1, PHTF2, PIERCE2, PIEZO1, PIF1, PIGB, PIGR, PIGZ, PIK3IP1, PIR, PITPNC1, PIWIL4, PKDREJ, PKM, PKMYT1, PKN2, PKN3, PKP4, PLAAT3, PLB1, PLBD2, PLEKHG2, PLEKHH1, PLEKHM1, PLIN3, PLK1, PLK4, PLOD3, PLPP2, PLSCR2, PLXDC1, PLXNA1, PLXNA3, PML, PMPCA, PNLIPRP1, PNMA1, PNMA2, PNMA3, PNMA6A, PNN, PNPLA4, POFUT2, POGLUT3, POLD1, POLE2, POLE3, POLL, POLQ, POLR1E, POLR1G, POLR2H, POLR2I, POLR3A, POLR3H, POM121, POMC, POU3F3, POU5F1, POU5F1B, PPAN, PPCDC, PPDPF, PPFIBP2, PPIA, PPIAL4A, PPIE, PPIH, PPIL4, PPM1F, PPM1K, PPM1N, PPP1R12C, PPP1R14B, PPP1R36, PPP1R37, PPP1R8, PPP2R5C, PPP2R5E, PPP3CB, PPP4C, PPP4R3A, PPP5C, PPP6R1, PPRC1, PRDM12, PRDM15, PRDM16, PRDX4, PRH2, PRKAR1B, PRKCH, PRKCSH, PRMT1, PRNP, PROK1, PROSER3, PRPF31, PRPF38A, PRPF38B, PRPF4, PRPS1L1, PRR11, PRR12, PRR13, PRR14, PRR16, PRR19, PRR7, PRRC2A, PRRC2B, PRRG3, PRRX1, PRSS1, PRSS16, PRSS2, PRTFDC1, PRUNE2, PRXL2B, PSCA, PSD2, PSIP1, PSMB8, PSMD5, PSMD8, PSMG2, PSPC1, PSRC1, PSTK, PTBP1, PTBP2, PTCHD4, PTEN, PTGES3L, PTGR3, PTK7, PTMA, PTPA, PTPDC1, PTPN12, PTPN3, PTPN6, PTPRS, PTTG1, PUDP, PUM1, PUM3, PWWP3B, PXDN, PXN, PYCR1, QKI, QPCTL, QRICH2, QSOX2, QTRT2, R3HDM1, RAB11FIP4, RAB12, RAB15, RAB17, RAB19, RAB21, RAB28, RAB3IP, RAB40C, RAB44, RABAC1, RABGAP1, RABGEF1, RABGGTB, RABL6, RAC2, RACGAP1, RACK1, RAD18, RAD23A, RAD51AP1, RAD51B, RAD54B, RAD54L, RAD9A, RADIL, RAMP1, RAN, RANBP3L, RAPGEF1, RAPGEF4, RASA3, RASIP1, RASL10A, RAVER1, RBAK, RBBP4, RBBP6, RBBP7, RBM11, RBM15, RBM17, RBM25, RBM27, RBM28, RBM3, RBM42, RBMX, RCC1, RCC2, RCOR1, RCVRN, RDH16, RECK, RECQL4, REEP4, REG3G, REM2, RENBP, REPS2, REXO4, RFC2, RFC3, RFFL, RFLNB, RFWD3, RFX1, RFXANK, RGL2, RGN, RGP1, RGPD8, RGS7, RGS8, RGS9, RGS9BP, RHPN2, RIBC2, RIC8A, RIMBP2, RINL, RINT1, RIPOR3, RLF, RMI2, RMND5A, RNASE1, RNASE11, RNASEH1, RNASEH2A, RNASEH2B, RNASEL, RNF103, RNF128, RNF151, RNF152, RNF182, RNF19A, RNF214, RNF220, RNF32, RNF43, RNPS1, ROR2, RPAP2, RPL11, RPL12, RPL13, RPL13A, RPL18, RPL18A, RPL28, RPL29, RPL3, RPL35, RPL36A, RPL5, RPL6, RPL7A, RPL8, RPL9, RPLP2, RPP25L, RPP30, RPRML, RPS10, RPS11, RPS13, RPS15, RPS15A, RPS16, RPS18, RPS19, RPS2, RPS24, RPS27L, RPS28, RPS29, RPS3, RPS5, RPS6, RPS6KC1, RPS8, RPUSD1, RRM2, RRP9, RSBN1L, RSF1, RSPH14, RSPH9, RSU1, RTL10, RTN4, RTRAF, RUFY2, RUNDC1, RUNDC3A, RUVBL2, RYBP, RYR1, S100A10, S100PBP, S1PR3, SACK1C, SACK1D, SAE1, SALL4, SAMD1, SAMD12, SAMD4B, SAMD5, SAMD7, SAP18, SAPCD2, SAR1A, SARAF, SARS2, SASS6, SATL1, SBF1, SCAMP2, SCFD1, SCLT1, SCMH1, SCPEP1, SCRIB, SCX, SDC3, SDCBP2, SDHAF1, SEC11C, SEC23IP, SEC61B, SEL1L2, SELENOV, SEMA3F, SEMA6D, SEPHS1, SEPTIN3, SEPTIN4, SEPTIN5, SERBP1, SERGEF, SERPINB7, SERPINE2, SERPINF2, SERPINH1, SERPINI1, SERPINI2, SERTAD2, SESN1, SET, SETD9, SF3A3, SF3B6, SFPQ, SGIP1, SGSM2, SH2D4B, SH3BP4, SH3PXD2A, SHCBP1, SHISA4, SHMT2, SIAH3, SIGIRR, SIGLEC8, SIGMAR1, SIKE1, SIL1, SIMC1, SIPA1L1, SIRAL2, SIRT2, SIVA1, SIX1, SIX4, SKAP1, SKAP2, SKI, SKIDA1, SKP1, SLAIN1, SLBP, SLC12A8, SLC15A5, SLC16A11, SLC16A8, SLC17A3, SLC19A1, SLC22A15, SLC22A7, SLC25A29, SLC25A30, SLC25A43, SLC25A51, SLC26A5, SLC27A2, SLC27A4, SLC29A1, SLC2A10, SLC2A5, SLC34A3, SLC35E3, SLC37A1, SLC39A13, SLC39A2, SLC40A1, SLC41A1, SLC41A2, SLC46A1, SLC48A1, SLC5A4, SLC5A5, SLC5A9, SLC61A1, SLC66A2, SLC6A16, SLC6A4, SLC6A7, SLC6A8, SLC7A4, SLC7A5, SLC8B1, SLC9A3, SLC9A5, SLC9A9, SLC9C1, SLC9C2, SLCO1C1, SLCO5A1, SLF2, SLFN12, SLITRK5, SLPI, SMARCA4, SMARCD2, SMC1B, SMC2, SMC3, SMC4, SMC5, SMCO3, SMG9, SMIM10L2B, SMIM12, SMIM43, SMIM9, SMNDC1, SMU1, SNAPC3, SNAPC4, SND1, SNED1, SNORC, SNRNP70, SNRPA, SNRPB, SNRPD2, SNTB1, SNW1, SNX18, SNX33, SOX21, SOX8, SOX9, SP3, SPACA4, SPAG17, SPATA18, SPATA32, SPATA7, SPC24, SPC25, SPDEF, SPDL1, SPEN, SPHK1, SPICE1, SPIN1, SPIN4, SPINK13, SPMAP1, SPMIP11, SPMIP5, SPNS3, SPOP, SPRED2, SPRR1A, SPRYD7, SPTLC2, SPTLC3, SQSTM1, SRM, SRP14, SRRM1, SRRM4, SRRT, SRSF11, SRSF2, SRSF4, SRSF7, SS18L1, SSBP4, SSC4D, SSR4, SSTR3, SSU72, ST3GAL2, ST3GAL3, ST6GALNAC6, STAG1, STARD10, STARD3, STARD5, STAT3, STAT5B, STEAP1, STIL, STK25, STMN1, STOML2, STRN4, STX10, STX2, SULF2, SULT1A1, SULT1A2, SULT2A1, SUMO3, SUPT16H, SUPT5H, SUPV3L1, SURF4, SUV39H1, SUV39H2, SV2C, SYCE1L, SYCE2, SYCE3, SYCP2, SYF2, SYNGAP1, SYNGR3, SYT16, SYT3, SYTL5, SZRD1, SZT2, TACC2, TACC3, TAF12, TAF1B, TAF2, TAF3, TAF6, TAF9, TAPBP, TARDBP, TAS2R14, TAS2R46, TASOR2, TBC1D10B, TBR1, TBX1, TBX10, TBX2, TBX22, TBX5, TCAP, TCERG1, TCF19, TCF20, TCF3, TCF7L2, TCFL5, TCP11, TEAD1, TEDC1, TEKTIP1, TENT5B, TENT5C, TET1, TET3, TEX2, TEX22, TEX264, TFAM, TFDP1, TGFB1I1, TGFB2, TGFB3, TGFBR3L, TGIF2, THAP8, THBS3, THOC5, THRAP3, THRB, THUMPD2, TIAL1, TIGD1, TIMM23, TIMM29, TIMM50, TIMM8A, TIMM9, TIMP4, TINCR, TIPE1, TK1, TKFC, TLCD3A, TLCD3B, TLN1, TLR3, TLX1, TLX3, TM7SF2, TMBIM4, TMEM121, TMEM127, TMEM132B, TMEM141, TMEM145, TMEM184A, TMEM202, TMEM219, TMEM222, TMEM225B, TMEM238, TMEM240, TMEM250, TMEM254, TMEM39A, TMEM54, TMEM69, TMEM74, TMEM87B, TMIGD3, TMPRSS13, TMPRSS4, TMPRSS5, TMPRSS7, TMSB15A, TMT1A, TMTC2, TNFSF13, TNFSF14, TNP2, TNPO2, TNRC18, TOE1, TOMM20L, TOMM5, TONSL, TOP2A, TOPBP1, TOPORS, TOR2A, TOR4A, TOX2, TPD52L2, TPPP3, TPTE2, TPX2, TRAF7, TRANK1, TRAPPC2, TRDMT1, TRIL, TRIM21, TRIM28, TRIM33, TRIM38, TRIM54, TRIM59, TRIM68, TRIM69, TRIM7, TRIM71, TRIOBP, TRMT1, TRMT5, TROAP, TRPV5, TRUB2, TSC1, TSHZ3, TSPAN1, TSPAN18, TSR1, TTC21B, TTC3, TTC32, TTC34, TTC39C, TTC5, TTC7A, TTC7B, TTF1, TTLL2, TTLL5, TTYH1, TUBB, TUBB1, TUBB2A, TUBB4B, TUBB6, TUBB8, TUBG2, TUBGCP2, TULP2, TUSC1, TUSC2, TUT4, TWIST2, TYK2, TYSND1, TZMP1, U2AF2, U2SURP, UBA2, UBA52, UBA7, UBAC1, UBE2C, UBE2L5, UBE2R2, UBE2S, UBE2T, UBE2V1, UBL7, UBXN11, UFC1, UHRF1, UMPS, UNC45B, UNC5B, UQCRH, UQCRHL, URM1, UROS, USE1, USF2, USP1, USP2, USP24, USP33, USP48, UTP11, UTP4, UXS1, VASH1, VAT1, VEGFA, VIL1, VIM, VIRMA, VKORC1L1, VMA12, VPS26A, VRK1, VSIG4, VTI1A, VTI1B, VTN, VWA2, VWA5A, WAC, WAPL, WASF2, WASHC3, WBP2, WBP2NL, WDHD1, WDR18, WDR27, WDR43, WDR47, WDR5, WDR59, WDR62, WDR83, WDR88, WFIKKN1, WNK2, WNT3A, WNT7B, WNT9B, WT1, XKR3, XPNPEP1, XPO1, XRCC1, XRCC2, YBX1, YBX2, YEATS2, YJU2B, YME1L1, YPEL5, YTHDC1, YTHDF1, YTHDF2, ZAN, ZBED4, ZBTB12, ZBTB17, ZBTB2, ZBTB32, ZBTB35, ZBTB45, ZBTB5, ZBTB6, ZBTB8A, ZC3H12C, ZC3H14, ZC3HAV1L, ZC3HC1, ZCCHC17, ZCCHC7, ZDHHC6, ZDHHC8, ZEB1, ZFP1, ZFP36L1, ZFP62, ZFP69B, ZFP82, ZFP92, ZFYVE9, ZMAT3, ZMYM1, ZMYM4, ZMYND19, ZNF114, ZNF132, ZNF143, ZNF146, ZNF155, ZNF157, ZNF16, ZNF17, ZNF202, ZNF212, ZNF22, ZNF236, ZNF239, ZNF248, ZNF250, ZNF251, ZNF260, ZNF273, ZNF280C, ZNF282, ZNF296, ZNF3, ZNF324, ZNF324B, ZNF326, ZNF331, ZNF346, ZNF362, ZNF383, ZNF410, ZNF425, ZNF428, ZNF436, ZNF442, ZNF446, ZNF454, ZNF460, ZNF462, ZNF473, ZNF484, ZNF485, ZNF487, ZNF490, ZNF496, ZNF497, ZNF507, ZNF510, ZNF511, ZNF512B, ZNF514, ZNF526, ZNF528, ZNF532, ZNF544, ZNF548, ZNF562, ZNF564, ZNF565, ZNF566, ZNF567, ZNF572, ZNF573, ZNF574, ZNF576, ZNF580, ZNF581, ZNF587, ZNF587B, ZNF598, ZNF606, ZNF611, ZNF618, ZNF623, ZNF627, ZNF628, ZNF629, ZNF644, ZNF652, ZNF662, ZNF667, ZNF672, ZNF695, ZNF696, ZNF7, ZNF70, ZNF723, ZNF724, ZNF732, ZNF738, ZNF776, ZNF777, ZNF782, ZNF783, ZNF786, ZNF787, ZNF791, ZNF8, ZNF805, ZNF821, ZNF837, ZNF85, ZNF865, ZNF875, ZNF90, ZNF93, ZNG1A, ZNG1F, ZNRF2, ZP1, ZRANB1, ZRANB2, ZRANB3, ZRSR2, ZSCAN1, ZSCAN20, ZSCAN22, ZSCAN25, ZSCAN5C, ZSWIM8, ZSWIM9, ZWILCH, ZWINT, ZYG11A

Column: aging-16-205591-s001.xls-CHOL-Differentially_expressed_genes_DEGs_between_the_low-HPDL_subgroup_and_the_high-HPDL_subgroup_in_CHOL
Genes (1422): AARS1, AATF, ABCA1, ABCG1, ABHD12, ABHD2, ACAA2, ACAD8, ACADS, ACAT1, ACBD5, ACKR1, ACO1, ACO2, ACOT2, ACOXL, ACP2, ACP3, ACP6, ACSF2, ACTR5, ACVR1, ACVR1B, ADAM9, ADAT2, ADCK5, ADCY4, ADD3, ADH1C, ADISSP, ADNP2, ADPRS, AFF3, AFG3L2, AGAP3, AGFG2, AGGF1, AGO1, AGR3, AIRIM, AK6, AKR1E2, ALDH3B2, ALG1L2, ALG2, ALG5, ALG8, ALOXE3, ALYREF, ANKRA2, ANKRD13B, ANKRD65, ANLN, ANO6, AOC1, AP1M1, AP3B1, AP3M2, AP4B1, APOL4, AQP5, ARCN1, ARFGAP2, ARHGAP1, ARHGAP39, ARHGAP45, ARHGAP8, ARHGEF10L, ARHGEF12, ARHGEF18, ARHGEF19, ARID5B, ARL4A, ARL5B, ARMC2, ARMH1, ART5, ARTN, AS3MT, ASB14, ASB3, ASIP, ASTL, ASTN2, ATAD3C, ATAD5, ATG10, ATG12, ATG13, ATG4C, ATG4D, ATL3, ATP2A3, ATP2C2, ATP5F1A, ATP5F1B, ATP5F1C, ATP5MC3, ATP5MG, ATP6AP1, ATP6V0E1, ATP6V1D, ATP6V1E1, ATP6V1H, AUNIP, AURKB, B3GALT5, B3GLCT, B4GALT2, BACE1, BAG3, BANK1, BAP1, BCAS1, BCL11B, BCL2L12, BCL2L14, BCL9L, BECN2, BEGAIN, BEND5, BICDL2, BIK, BIRC2, BLM, BMERB1, BMX, BNIP3L, BNIPL, BOLA3, BOP1, BRAT1, BTLA, BYSL, BZW2, C10orf95, C12orf71, C16orf89, C17orf100, C17orf58, C17orf78, C18orf32, C19orf33, C1QTNF9B, C1orf52, C4orf46, C5, C6orf52, C7orf25, C8orf89, C9orf152, CABP4, CACFD1, CACNA1H, CACNB1, CALCOCO2, CALM2, CAMK2G, CAMKMT, CAMSAP1, CANX, CAPN9, CARD14, CASP2, CAST, CBR3, CBX1, CBX2, CBY2, CCDC107, CCDC116, CCDC125, CCDC163, CCDC73, CCDC77, CCDC88C, CCDC90B, CCDC91, CCHCR1, CCL17, CCL22, CCL23, CCNA2, CCND2, CCNH, CCNJ, CCPG1, CD226, CD320, CD38, CD79A, CD8B, CD99L2, CDC20, CDC25A, CDCA3, CDCA7, CDCA8, CDK3, CDK8, CDKL1, CDKN1A, CDX2, CELF3, CENPA, CENPE, CENPV, CENPW, CEP112, CEP128, CEP131, CEP192, CEP55, CERS2, CERT1, CFAP107, CFAP119, CFAP43, CFAP69, CFAP77, CFAP92, CFL2, CHAC2, CHCHD6, CHEK2, CHI3L1, CHL1, CHODL, CHRM1, CHRNA10, CHST12, CHTF18, CIAO2A, CIMAP1A, CIP2A, CLDN4, CLEC2D, CLEC4C, CLEC4D, CLMN, CLN8, CLNS1A, CLP1, CLPTM1, CLSPN, CLTB, CMSS1, CMTM2, CNOT12, CNPY4, COG1, COL19A1, COMMD10, COMMD5, COMMD7, COPB1, COPS9, COQ10B, CORO1C, CORO2B, CORT, COX10, COX7B, COX7C, CPEB2, CPEB4, CPNE1, CPNE8, CPNE9, CPPED1, CPSF1, CRADD, CRAT, CREB3, CREM, CRLF3, CRLS1, CRYBB3, CS, CSK, CST7, CTRC, CTSV, CTU1, CUL4B, CUL5, CUZD1, CWC15, CXCL1, CXCL13, CXCL3, CXorf65, CYB5R3, CYB5R5, CYP4X1, CZIB, DAB2IP, DACT2, DAPL1, DAPP1, DAZL, DBF4, DDB2, DDIAS, DDIT3, DDX11, DDX3Y, DEF6, DEFB136, DEPDC1, DES, DGKA, DHDDS, DHH, DHX29, DHX34, DIABLO, DIAPH1, DIP2C, DKKL1, DLAT, DLD, DLEC1, DLGAP5, DLST, DLX3, DLX4, DMAC2, DMAP1, DNAI4, DNAJB1, DNAJB9, DNAJC2, DNAJC21, DNAJC22, DNAJC3, DNALI1, DNASE1L1, DNMT3B, DNTTIP1, DOC2B, DORIP1, DPAGT1, DPEP1, DPH3, DPT, DSCC1, DSN1, DTNA, DTX2, DUS1L, DUS2, DUSP10, DUSP3, DYM, DYNLT2, DYNLT2B, E4F1, EAF2, EBNA1BP2, EDA, EDA2R, EED, EEF1A2, EEIG1, EGFL8, EGFR, EGLN1, EGR4, EI24, EIF1AY, EIF3K, EIF4G3, EIF5, ELOVL7, EMC3, EMC7, EMID1, ENDOG, ENGASE, EPHB3, EPHB4, EPHX3, EPPIN, EPPK1, EPX, ERBIN, ERCC6L, ERGIC3, ERI3, ERLN, ERN2, ERP44, ESRRA, ESYT1, ETF1, ETV4, ETV6, EVPL, EVPLL, EXOSC1, EXOSC4, EXPH5, EYA4, EZH2, FABP5, FAM110A, FAM110D, FAM117A, FAM153A, FAM186A, FAM187B, FAM209A, FAM229A, FAM24B, FAM53A, FANCB, FAT3, FAXDC2, FBXL17, FBXL6, FBXO25, FBXO3, FBXO38, FBXW11, FBXW5, FCHO2, FCMR, FCRL5, FGF18, FGGY, FIGNL1, FNDC3B, FNIP1, FOXD4, FOXD4L3, FREM2, FSD2, FUT1, FUT2, FXYD3, FYRD1, GABPB1, GAGE10, GALT, GBE1, GDPD3, GFM2, GGCT, GGCX, GGT6, GGTLC1, GHITM, GHR, GIGYF1, GIN1, GJB3, GJD4, GNL2, GOLGA7, GOLGA8A, GOLGA8K, GOLT1A, GOT1, GPAT4, GPBP1, GPC2, GPC6, GPHA2, GPI, GPR107, GPR137, GPR137B, GPR19, GPRC5A, GPRIN2, GPSM2, GPX7, GRAMD1B, GRAMD2B, GRAP2, GREB1L, GRHL1, GRID1, GRIFIN, GRIN2C, GRK2, GSDMB, GSTA3, GSTP1, GTPBP3, GTSE1, GZMM, H1-7, H2AC18, H2AC25, H3C6, H3C7, HABP2, HACD2, HADHA, HADHB, HARBI1, HASPIN, HCCS, HCRTR1, HDAC1, HEATR4, HEATR9, HELB, HELLS, HEMGN, HENMT1, HESX1, HEXB, HGH1, HID1, HIF1A, HIGD2A, HJURP, HMGA1, HMGB2, HOXA1, HOXA10, HOXA2, HOXA3, HOXA4, HOXA5, HOXA9, HPDL, HROB, HS6ST1, HSD17B4, HSPA5, HSPA8, HSPA9, HSPBAP1, HTRA1, HYAL2, HYOU1, ICAM3, ID2, IFITM2, IFT172, IGFBP1, IGLL5, IGSF9, IL12B, IL17C, IL17RD, IL18RAP, IL20RA, IL21, IL24, IL36B, IL6ST, IMMT, IMPA2, INCENP, INHBE, INPP5B, INSL5, INTS15, IPCEF1, IQANK1, IQCB1, IQUB, IRX5, ISCA1, ISY1, ITFG1, ITGA2, ITGAE, ITGB1, ITGB8, ITM2C, IZUMO1, IZUMO2, JCHAIN, JSRP1, KANSL3, KAT2A, KAZALD1, KBTBD4, KCNIP2, KCNQ4, KCTD19, KCTD9, KDM5D, KDM6A, KDSR, KGD4, KIF15, KIF18B, KIF19, KIF22, KIF23, KIF2C, KIFC1, KLF2, KLF5, KLHDC2, KLHDC7A, KLHL32, KLK14, KLRD1, KLRG1, KMT5C, KNCN, KRT16, KRT17, KRTAP3-1, L3MBTL1, LAIR2, LAMP2, LASP1NB, LAT, LCN6, LDB3, LEKR1, LEPROTL1, LFNG, LHFPL1, LHX1, LHX6, LIME1, LIMK2, LIPH, LMAN2L, LMBRD1, LMLN, LMNB1, LMO4, LNP1, LOC102724594, LPGAT1, LRGUK, LRIT3, LRP8, LRPAP1, LRRC36, LRRC74A, LRRC75A, LRRC8A, LSM10, LSM5, LSM8, LYAR, LYPD2, LYPD3, LYSMD3, LZTS3, MACROD1, MAD2L1, MADD, MAGEF1, MAGI2, MAGOH, MAGT1, MAL2, MAMSTR, MAN2A1, MANSC1, MAOB, MAP1B, MAP6D1, MAP9, MAPK15, MAPK6, MARCHF2, MARCKSL1, MARVELD2, MATCAP2, MBP, MBTPS2, MCCC2, MCFD2, MCM2, MCM7, MCTP1, MCTS1, MEAF6, MED18, MED19, MED24, MEGF11, MEIOB, MEST, MET, METAP1D, METTL27, MFN2, MFSD6L, MGAT2, MIA2, MIMS1, MINAR1, MIP, MKS1, MLLT6, MME, MMUT, MPPE1, MPZL3, MRFAP1, MRLN, MROH6, MROH7, MRPL11, MRPL15, MRPL35, MRPL49, MRPS5, MSH5, MSLN, MSRA, MSX1, MTBP, MTCH2, MTG1, MTHFS, MTMR6, MTREX, MUC1, MUC4, MUC5B, MUL1, MUSTN1, MUTYH, MVD, MYB, MYBL2, MYBPC3, MYCL, MYEOV, MYH14, MYH9, MZB1, MZT2B, NABP1, NACC2, NAGPA, NALF2, NARS1, NASP, NCAPH2, NCCRP1, NCOA4, NCR3LG1, NDC1, NDFIP1, NDRG2, NDUFA1, NDUFA6, NDUFA9, NDUFB3, NDUFS1, NDUFS3, NDUFS4, NEK2, NEK6, NELFCD, NELL2, NHLRC4, NINJ1, NKAPD1, NLGN4Y, NLRX1, NNT, NOCT, NODAL, NOP56, NOVA1, NOX1, NOX5, NPFFR1, NPIPB8, NPPA, NPPB, NPRL2, NR1H4, NRAP, NRF1, NRXN3, NSA2, NSUN5, NT5C3B, NT5DC2, NTHL1, NTRK2, NUDT4, NUF2, NUP210, NWD1, NXF3, NXN, NXT1, NYNRIN, OAF, OAT, OCIAD1, OCLN, ODAD1, OGFOD1, OGFR, OPA3, OPTN, OR11H7, OR13A1, OR2A14, OR6A2, ORC6, OS9, OSBP, OVCH1, OVOL1, OXA1L, P2RX1, P4HA2, PACSIN2, PAF1, PAFAH1B2, PAIP1, PAQR7, PAQR9, PASK, PATL1, PBX1, PBX4, PCDHB13, PCDHB15, PCDHB8, PCDHGA1, PCDHGA12, PCDHGA2, PCDHGA4, PCDHGA5, PCDHGA6, PCDHGA7, PCDHGA8, PCDHGB2, PCDHGB3, PCDHGB4, PCDHGB5, PCDHGB6, PCDHGB7, PCDHGC4, PCDHGC5, PCED1A, PCMTD2, PCSK7, PDCD2L, PDE6C, PDF, PDX1, PFN4, PGBD1, PGBDF, PGGT1B, PGK1, PGM5, PGPEP1L, PHACTR1, PHACTR4, PHF21A, PHLDB2, PI16, PI3, PICALM, PIF1, PIGT, PIK3C2B, PIK3C3, PIK3R1, PIMREG, PIP4K2C, PIP5K1B, PIR, PITRM1, PJA2, PKHD1L1, PKMYT1, PKP3, PLAC1, PLCB4, PLCXD2, PLEKHF1, PLEKHG6, PLEKHN1, PLEKHS1, PLIN3, PLK1, PLP1, PLSCR2, PMCH, PMP2, PNLDC1, PNOC, PNPLA4, POC1A, POC5, POLD1, POLG2, POLK, POLQ, POLR1C, POLR1F, POLR1H, POLR2F, POLR2J2, POLR2J3, POU2AF1, POU2F2, POU3F2, POU5F1B, PPARD, PPARGC1A, PPAT, PPIAL4A, PPIC, PPIE, PPIH, PPP1R14D, PPP1R35, PPP1R3B, PPP2CB, PPP2R3A, PRAME, PRDM9, PRDX1, PRKAG1, PRKAR1B, PRKCD, PROM2, PRPF38A, PRR15L, PRR5, PRSS8, PSAP, PSMB1, PSMB2, PSMD8, PSMG3, PSRC1, PTCD1, PTCH2, PTGDS, PTP4A1, PTPA, PTPN20, PTPRM, PTTG1, PUDP, PUS3, PVR, PXYLP1, PYCR3, PYGM, RAB14, RAB17, RAB18, RAB1B, RAB44, RAD17, RAD54L, RANGRF, RAPGEFL1, RARG, RARRES1, RASA1, RASGEF1B, RASGRF2, RBBP8NL, RBCK1, RBKS, RBM38, RBM7, RBP1, RCC2, RDM1, RDX, RECQL4, REEP5, RGPD2, RHBDL1, RHEBL1, RHOXF1, RIC8B, RILP, RILPL1, RIMBP3C, RIMOC1, RMND5B, RNASET2, RNF103, RNF121, RNF14, RNF166, RNF170, RNF180, RNF183, RNF214, RNF220, RNF26, RNF43, RNFT2, ROBO3, RPIA, RPL19, RPL28, RPL30, RPL39L, RPLP1, RPS21, RPS27L, RPS4Y1, RPS6KA3, RPUSD1, RRAGD, RRP1B, RRP9, RS1, RSPH10B, RSPO3, RTKN2, RTN4RL1, RUVBL2, S1PR4, SACK1D, SAMD10, SAMD12, SAPCD1, SAPCD2, SARAF, SASS6, SBDS, SCARA5, SCARB1, SCFD1, SCN1B, SCNN1A, SCNN1B, SCRIB, SCRN2, SCX, SDHD, SEC22B, SEC23A, SEL1L, SELE, SELENOW, SELP, SEMA3D, SEMA4A, SERBP1, SERINC2, SERPINB8, SESN2, SETD9, SF3A3, SFPQ, SFR1, SFTPA1, SFTPA2, SFXN1, SFXN2, SGK2, SGO1, SGO2, SH3BP1, SHF, SIAE, SIRPA, SIX4, SKAP2, SKOR1, SKP1, SKP2, SLC12A9, SLC16A7, SLC22A15, SLC25A28, SLC25A30, SLC25A39, SLC25A4, SLC25A41, SLC25A46, SLC25A5, SLC26A6, SLC27A4, SLC30A5, SLC35F6, SLC37A3, SLC37A4, SLC38A5, SLC38A9, SLC39A13, SLC39A14, SLC39A4, SLC5A1, SLC5A2, SLC5A5, SLC67A1, SLC68A1, SLFN12L, SLFN14, SMIM15, SMPD1, SMPD4, SNAP29, SNRPA1, SNX12, SNX19, SOX13, SP100, SP5, SPATA33, SPATA6, SPDEF, SPOCK1, SPOCK2, SPRN, SREK1IP1, SRI, SRPRA, SRR, SRRM3, SRSF2, SS18L1, SS18L2, SSBP2, SSBP3, SSTR2, SSX2IP, ST6GALNAC1, ST8SIA1, STC2, STEAP4, STIL, STIM1, STK31, STMP1, STRA6, STS, STT3A, STYXL1, SUCLG1, SULT1A3, SUMF2, SURF4, SYNJ2BP, SYT15, SYVN1, TAC4, TACC3, TACR1, TAF1C, TAF7, TAF9, TAFA2, TARS1, TAS2R4, TAS2R5, TBC1D3L, TBCA, TBCD, TBCEL, TBL1Y, TCFL5, TDP1, TDRD5, TDRP, TELO2, TENT2, TEPSIN, TESK2, TEX26, TFAP2E, TFAP4, TFF3, TGM1, THAP11, THEM4, THTPA, TICRR, TIGIT, TIMM10, TIRAP, TK2, TLCD5, TLL1, TLNRD1, TM2D2, TMA7, TMBIM1, TMBIM4, TMC2, TMC8, TMED1, TMED7, TMED9, TMEM101, TMEM120A, TMEM123, TMEM125, TMEM126A, TMEM126B, TMEM127, TMEM135, TMEM139, TMEM161B, TMEM167A, TMEM238, TMEM252, TMEM89, TMEM97, TMEM9B, TMPRSS13, TMPRSS3, TMSB4Y, TMT1B, TMX2, TNF, TNFRSF10B, TNFRSF10C, TNFRSF10D, TNFRSF13C, TNFRSF17, TNK2, TNNC1, TNNC2, TNS1, TNS2, TOMM7, TONSL, TOP2A, TOP6BL, TOX4, TP53INP2, TPD52L1, TPO, TRABD2A, TRAF4, TRAIP, TRAPPC13, TRAPPC3, TRAPPC4, TRAPPC9, TREX2, TRIB3, TRIM23, TRIM29, TRIM35, TRIM54, TRIM71, TRIML2, TRIT1, TROAP, TSEN2, TSEN34, TSG101, TSHR, TSKU, TSNARE1, TSPAN13, TSPAN7, TTC22, TTC34, TTC4, TTLL10, TVP23A, TWF1, TWNK, TXK, TXNL1, TYW2, UBAC1, UBAP1, UBAP1L, UBC, UBE2B, UBE2C, UBE2O, UBE2R2, UBE2S, UBE3D, UBE4A, UBL3, UBXN11, UCK1, UCP2, UEVLD, UGT2A3, UGT8, UHRF1, UNC13A, UQCRFS1, URM1, USP2, USP35, USP47, USP54, USP9X, USP9Y, UTY, VASH2, VCF2, VDAC2, VDAC3, VEGFD, VILL, VIPR2, VPS11, VPS18, VPS26B, VPS37A, VPS4B, VTI1B, VWA3A, WDHD1, WDR1, WDR13, WDR27, WDR41, WIPI2, WNT5B, WNT6, WSB2, WWC1, WWC2, XCR1, XG, XPA, XRCC2, XRCC4, XXYLT1, YAF2, YBX1, YME1L1, YPEL5, ZACN, ZBED2, ZBTB43, ZBTB44, ZCCHC2, ZDHHC5, ZFAND2B, ZFAND3, ZFAND6, ZFP30, ZFP91, ZFTA, ZFTRAF1, ZFY, ZFYVE1, ZGRF1, ZMAT3, ZMIZ2, ZMYM1, ZMYM4, ZNF177, ZNF181, ZNF212, ZNF251, ZNF256, ZNF283, ZNF302, ZNF331, ZNF347, ZNF350, ZNF383, ZNF385C, ZNF394, ZNF404, ZNF408, ZNF426, ZNF43, ZNF432, ZNF467, ZNF470, ZNF493, ZNF502, ZNF506, ZNF511, ZNF528, ZNF568, ZNF569, ZNF570, ZNF585A, ZNF585B, ZNF589, ZNF593, ZNF598, ZNF607, ZNF610, ZNF616, ZNF622, ZNF626, ZNF652, ZNF675, ZNF682, ZNF707, ZNF727, ZNF74, ZNF750, ZNF763, ZNF775, ZNF783, ZNF785, ZNF790, ZNF793, ZNF80, ZNF829, ZNF844, ZNF85, ZNF879, ZNF93, ZNHIT3, ZP3, ZPR1, ZSCAN18, ZSCAN5A
